Gene lists read by software from the paper's tables and supplementary files (Rummagene). Names were converted to human gene symbols, whatever the organism studied; row order is not kept.

Genes (641): A1CF, ABCC2, ABI1, ABLIM1, ACADSB, ACBD5, ACBD7, ACSL5, ACTA2, ACTR1A, ADAM12, ADAM8, ADAMTS14, ADARB2, ADD3, ADK, ADO, ADRA2A, ADRB1, AFAP1L2, AGAP4, AGAP5, AGAP6, AIFM2, AKR1C1, AKR1C2, AKR1C3, AKR1C4, AKR1E2, ALDH18A1, ALOX5, ANAPC16, ANK3, ANKRD1, ANKRD16, ANKRD2, ANKRD22, ANKRD26, ANKRD30A, ANXA11, ANXA7, AP3M1, APBB1IP, ARHGAP12, ARHGAP19, ARHGAP21, ARHGAP22, ARID5B, ARL3, ARL5B, ARMC3, ARMS2, AS3MT, ASAH2, ASAH2B, ASB13, ASCC1, ATAD1, ATE1, ATOH7, ATRNL1, AUTS2, AVPI1, BAG3, BAMBI, BBIP1, BCCIP, BEND7, BICC1, BLNK, BLOC1S2, BMI1, BMPR1A, BMS1, BNIP3, BTAF1, BTBD16, BTRC, BUB3, C10orf105, C10orf120, C10orf53, C10orf62, C10orf67, C10orf71, C10orf88, C10orf90, C10orf95, C1QL3, CACNB2, CALHM1, CALHM2, CALHM3, CALML3, CALML5, CALY, CAMK1D, CAMK2G, CASP7, CC2D2B, CCAR1, CCDC3, CCDC6, CCDC7, CCNJ, CCNY, CD36, CDC123, CDH23, CDHR1, CDK1, CDNF, CELF2, CEP55, CH25H, CHAT, CHCHD1, CHST15, CHST3, CHUK, CISD1, CLRN3, CNNM1, CNNM2, COL13A1, COL17A1, COMMD3, COMMD3-BMI1, COMTD1, COX15, CPEB3, CPN1, CPXM2, CREM, CRTAC1, CSGALNACT2, CSTF2T, CTBP2, CTNNA3, CUBN, CUEDC2, CUL2, CUTC, CUZD1, CWF19L1, CXCL12, CYP17A1, CYP26A1, CYP26C1, CYP2C18, CYP2C19, CYP2C8, CYP2C9, CYP2E1, DCLRE1A, DCLRE1C, DDIT4, DDX21, DDX50, DHTKD1, DHX32, DIP2C, DKK1, DLG5, DMBT1, DNA2, DNAJB12, DNAJC1, DNAJC12, DNAJC9, DNMBP, DNTT, DOCK1, DPCD, DPYSL4, DRGX, DUSP29, DUSP5, DYDC1, DYDC2, EBF3, EBLN1, ECD, ECHDC3, ECHS1, EGFR, EGR2, EIF3A, EIF4EBP2, EIF5AL1, ELOVL3, EMX2, ENKUR, ENO4, ENTPD1, ENTPD7, EPC1, ERCC6, ERLIN1, ERV3-1, EXOC6, EXOSC1, FAM107B, FAM13C, FAM149B1, FAM170B, FAM171A1, FAM204A, FAM24A, FAM24B, FAM25A, FAM53B, FANK1, FAS, FBXL15, FBXW4, FGF8, FGFBP3, FGFR2, FHIP2A, FOXI2, FRA10AC1, FRAT1, FRAT2, FRG2B, FRMD4A, FRMPD2, FXYD4, FZD8, GAD2, GATA3, GBF1, GDF10, GDF2, GDI2, GFRA1, GHITM, GJD4, GLRX3, GLUD1, GNAI1, GNAT3, GOLGA7B, GOT1, GPAM, GPR158, GPR15LG, GPR26, GPRIN2, GRID1, GRK5, GSTO1, GSTO2, GTPBP4, HABP2, HECTD2, HELLS, HERC4, HGF, HHEX, HIF1AN, HK1, HKDC1, HMX2, HMX3, HNRNPF, HNRNPH3, HOGA1, HPS1, HPS6, HPSE2, HSPA12A, HSPA14, HTR7, HTRA1, IDE, IDI1, IDI2, IFIT1, IFIT1B, IFIT2, IFIT3, IFIT5, IKZF5, IL15RA, IL2RA, INA, INPP5A, INPP5F, IPMK, ITGA8, ITGB1, ITIH2, ITIH5, ITPRIP, JAKMIP3, JMJD1C, KAT6B, KAZALD1, KCNIP2, KCNK18, KCNMA1, KIAA1217, KIF11, KIF20B, KIF5B, KIN, KLF6, KLLN, KNDC1, LARP4B, LBX1, LCOR, LDB1, LDB3, LGI1, LHPP, LIPA, LIPF, LIPJ, LIPK, LIPM, LIPN, LOXL4, LRIT1, LRIT2, LRRC18, LRRC20, LRRC27, LRRTM3, LYZL1, LYZL2, LZTS2, MAP3K8, MAPK8, MARVELD1, MASTL, MAT1A, MBL2, MCM10, MCMBP, MCU, MEIG1, MGMT, MICU1, MINPP1, MKI67, MKX, MLLT10, MMP21, MMRN2, MMS19, MORN4, MPP7, MRC1, MRPL43, MRPS16, MSMB, MSRB2, MTG1, MTPAP, MXI1, MYO3A, MYOF, MYOZ1, MYPN, NANOS1, NCOA4, NDST2, NDUFB8, NEBL, NET1, NEUROG3, NFKB2, NHLRC2, NKX1-2, NKX2-3, NKX6-2, NMT2, NOC3L, NODAL, NOLC1, NPFFR1, NPM3, NPS, NRAP, NRBF2, NRG3, NRP1, NSMCE4A, NSUN6, NT5C2, NUDT13, NUDT5, OAT, ODAD2, OGDHL, OIT3, OLAH, OPALIN, OPN4, OPTN, OR13A1, OTUD1, P4HA1, PANK1, PAOX, PAPSS2, PARD3, PARG, PAX2, PBLD, PCBD1, PCDH15, PCGF5, PCGF6, PDCD11, PDCD4, PDE6C, PDLIM1, PDSS1, PDZD7, PDZD8, PFKFB3, PFKP, PGAM1, PHYH, PHYHIPL, PI4K2A, PIK3AP1, PIP4K2A, PITRM1, PITX3, PKD2L1, PLA2G12B, PLAC9, PLAU, PLCE1, PLEKHA1, PLXDC2, PNLIP, PNLIPRP1, PNLIPRP2, PNLIPRP3, POFUT4, POLL, POLR3A, PPA1, PPIF, PPP1R3C, PPP2R2D, PPP3CB, PPRC1, PRAP1, PRDX3, PRF1, PRKCQ, PRKG1, PRLHR, PRPF18, PRTFDC1, PSAP, PSD, PSTK, PTCHD3, PTEN, PTER, PTF1A, PTPRE, PWWP2B, PYROXD2, RAB11FIP2, RAB18, RASGEF1A, RASSF4, RBM17, RBM20, RBP3, RBP4, REEP3, RET, RGR, RGS10, RHOBTB1, RNLS, RPP30, RPP38, RPS24, RRP12, RSU1, RTKN2, RUFY2, SAMD8, SAR1A, SCD, SEC23IP, SEC24C, SEC31B, SEC61A2, SEMA4G, SEPHS1, SFMBT2, SFR1, SFRP5, SFTPA1, SFTPA2, SFTPD, SFXN2, SFXN3, SFXN4, SGMS1, SGPL1, SH2D4B, SH3PXD2A, SHOC2, SIRT1, SLC16A12, SLC16A9, SLC18A2, SLC18A3, SLC25A16, SLC25A28, SLC29A3, SLC35G1, SLC39A12, SLIT1, SLK, SMC3, SMNDC1, SNCG, SORBS1, SORCS1, SORCS3, SPAG6, SPMIP5, SPOCK2, SPRN, SRGN, ST8SIA6, STAM, STAMBPL1, STK32C, STOX1, SUFU, SUPV3L1, SUV39H2, SVIL, SYCE1, SYNPO2L, SYT15, TACC2, TACR2, TAF3, TAF5, TBC1D12, TCERG1L, TCF7L2, TCTN3, TDRD1, TECTB, TET1, TFAM, THNSL1, TIAL1, TIMM23, TLL2, TLX1, TM9SF3, TMEM236, TMEM26, TMEM72, TNKS2, TRDMT1, TRIM8, TRUB1, TSPAN14, TSPAN15, TUBAL3, TUBB8, TUBGCP2, TYSND1, UBE2D1, UBTD1, UCMA, UCN3, UNC5B, UPF2, UROS, USP54, USP6NL, UTF1, VAX1, VCL, VDAC2, VENTX, VIM, VPS26A, VSTM4, VTI1A, VWA2, WAC, WDFY4, WDR11, WDR37, WNT8B, XPNPEP1, YME1L1, ZCCHC24, ZDHHC16, ZDHHC6, ZEB1, ZFAND4, ZFYVE27, ZMIZ1, ZMYND11, ZNF107, ZNF117, ZNF138, ZNF22, ZNF239, ZNF248, ZNF25, ZNF273, ZNF32, ZNF33A, ZNF33B, ZNF365, ZNF37A, ZNF438, ZNF485, ZNF488, ZNF503, ZNF511, ZNF518A, ZNF679, ZNF680, ZNF727, ZNF735, ZNF736, ZRANB1, ZWINT
Column: mmc5.txt--Gene
Caption: Supplementary data 5

Genes (26): ADAM12, AQP5, CA3, CHI3L1, EMP3, F2RL2, FERMT1, FMOD, GDF15, GPX8, IGFBP2, KCNK5, LIF, MAP1LC3C, NOG, PCDH15, PDPN, RAB42, RBP1, SAA1, SH2D4A, SLC43A3, SSTR5, TIMP1, TMT1B, TRPM8
Column: mmc6.xlsx-工作表_1_-_26genes-Unnamed_1
Caption: Supplementary data 6

Paper: PMC8383063
